Paper: PMC12231839
Gene lists read by software from the paper's tables and supplementary files (Rummagene). Names were converted to human gene symbols, whatever the organism studied; row order is not kept.

Column: sj-xlsx-3-alz-10.1177_13872877251317543.xlsx-Supp_Table_7-Unnamed_1
Genes (87): PILRA, NECTIN2, APOC1, AKAP6, NME8, FERMT2, ABCA7, UBD, APH1B, TRIM56, BCAM, HLA-DRB1, INPP5D, ANKRD31, SIPA1L2, CD2AP, PPP1R3B, TSPAN14, CASS4, CLU, TNK1, ALCAM, DSG2, WDR70, SLC24A4, PICALM, SCIMP, LMNA, NCK2, COBL, BCR, LHX1, PRDM2, APOE, MYH13, CR1, EXOC3L2, ADAMTS1, OR2S2, FBXL7, CDR2L, TOMM40, ABI3, SLC10A2, PLCG2, ECHDC3, KIF13B, TREM2, TSPOAP1, APOC2, TRAK2, ACER3, CNTNAP2, GNPNAT1, PGBD1, GALP, SORL1, MS4A4E, MS4A2, MEF2C, GRIA4, MS4A6A, PIK3C2G, CD33, SPRED2, ADAMTS4, CACNA2D3, API5, GPC6, ACE, EDEM1, RDH13, TMPRSS15, RBFOX1, PTK2B, VRK3, EBF3, FRMD4A, MYO16, LTBP2, BIN1, BCL3, PCK1, AP2A2, EPHA1, PAX5, MTHFD1L
